Gene lists read by software from the paper's tables and supplementary files (Rummagene). Names were converted to human gene symbols, whatever the organism studied; row order is not kept.

Genes (1650): FTH1, ROR2, DRAM1, GCH1, PPFIA4, EDNRB, KDM6B, SHB, NOTCH3, RIPK2, LGMN, IGFBPL1, DOP1B, MCTP2, LRRC32, PPP3CC, MAML3, LRRC8C, PDK1, IRAG1, CAPN3, LRRC45, MS4A6A, CAMK2G, POPDC1, NR4A2, ACY1, EPB41L3, HELZ2, NR4A1, IGDCC4, ABLIM2, TBX2, TMEM42, SYTL3, ADAMDEC1, HIF1A, TMEM221, RASL11A, RHOH, NANOS1, COL5A3, CXCR4, RMI2, LDHA, KCNA3, RUNX3, PHF24, COL1A1, NIM1K, CXCL5, PHACTR4, RAP2C, APCDD1, MMRN2, LMNTD2, STYXL2, OTUB2, ISYNA1, SUMF1, DTX3L, PTPRO, ICAM2, HIPK2, ATP2B4, ITGB7, KLF5, GXYLT2, C16orf46, CPEB4, KATNAL2, SOCS3, RICTOR, DLX3, GYS1, RNF19B, KALRN, SMOX, STC1, XAF1, PPM1K, TRIO, CD52, HUWE1, GIMAP4, PCBP3, MIF4GD, CPM, COL18A1, MS4A14, STAG3, BASP1, GPR132, PIK3AP1, CXCL10, MYEOV, PTPN13, DUSP1, TDO2, IFI27, PFKFB4, LY9, NRCAM, LPXN, NOVA2, CCDC85C, NFKBIZ, IRAK1BP1, RPS6KL1, MB, MGST2, SPON2, OPTN, CACNB4, PTPN18, IFIT1, USP18, ADCY9, SH3TC2, IL1RAP, SIK3, CENPV, PAX5, ITGA9, CLSTN2, NWD2, ENO2, CDK5R1, SOX5, IRF4, DUSP4, BCAR3, PPP2R3A, ISLR, CD38, MT1F, TRAF3IP2, SLAMF6, MAP2K3, USP53, FFAR2, BATF2, WNT7B, MS4A7, TSPAN32, VDR, POFUT4, GRAMD1A, HOMER2, CHRM3, NBPF19, IL1R1, HHEX, PDK4, PCSK5, CEACAM19, FUT7, NOC3L, MIEF2, UST, LSS, SHROOM3, TGM2, ADD3, SLC8A1, CROT, TMCC2, PRPF40B, ETV7, RUBCNL, SLC27A3, FAM13A, SEPTIN5, G0S2, ZNF470, SNX9, ABI3, TLR7, HK3, ADRA1D, CHAC1, TREM2, STX11, FKBP5, SYNGR3, BIK, ATP2B3, HSPA1A, NR5A2, SERPINF1, RAB27B, MYO7A, SMTN, C2orf72, GCNT4, CAV1, ITGA3, CSF2, FABP5, ICA1, TIPE3, MIMS1, CCDC9B, PLEK, TAGAP, IL15RA, EEPD1, DENND6B, TPD52L1, RALGAPA2, ADAMTS4, HEMK1, HERC6, PARP9, EGLN3, CD83, RASGRP1, RASAL3, MMP8, NRROS, EPB41L1, ZC3H12A, ZMYM3, DUSP5, ARHGAP31, MAMLD1, SH3PXD2B, ARHGAP6, OAS3, CYLD, ENAH, TMEM37, MFSD2A, SLCO5A1, HAPLN3, DPEP1, GCNT1, GSTA4, PPIF, KLHL30, DGKG, CACNA1G, LPL, CYP19A1, CCL20, COQ8A, GNA15, FSD2, CYRIA, POLR3GL, CA12, GPRC5A, SLC16A9, CXCL12, PKDCC, SLFN12L, TENM4, GPC3, P2RY1, MRPS24, RELB, FGF2, MXD3, PNOC, ASAP2, FHL1, SNAI2, POU3F1, PRDM1, LOXL4, TLR3, SNCG, PPP2R5B, SLC1A3, CASP6, FRMD7, ITM2C, IL18RAP, GRK3, IRS1, IL23A, PIGZ, EPHX2, KCNIP2, PTX3, CD48, PDE4B, ENTHD1, OGFRL1, NTM, ST3GAL2, NOL4L, PARP12, S1PR3, ARVCF, ZNF792, COL19A1, TP53I11, BICC1, GPR146, ABCB9, CCL3L3, PGM5, SV2B, WNT5A, BTG2, DNAJB5, OLFML2B, MYO1G, TLR8, ALOX15, PARVB, IFIH1, PTPRK, NUP210, EMB, SRGAP3, FSTL1, MGAT4C, OSBPL3, MYOZ1, TJP1, SDS, ZEB2, NINJ1, NES, ZCCHC2, BATF, TIPE1, CACNA1E, PSEN2, SCIN, TGFBR3, APBB1IP, SSTR2, FEZ1, CXCR2, ENO3, PIK3C2B, ACOX2, TSKU, BCAR1, SLC7A11, LY6E, ACOD1, CENPA, TRIM5, DDIT4, SIGLEC1, FOXE1, ARHGAP24, CD22, TLN2, CAMSAP3, FMNL3, ST18, PHLDA3, FUCA1, GLIPR2, FBP1, PHACTR1, NBPF14, RNASE1, TTC28, ANKRD35, PCDHAC2, ETV3L, AQP9, TMC7, TNFRSF11A, IMPA2, CCL2, ABL2, SLC45A3, XKRX, GALNT16, PEAK3, GNGT2, TWIST2, S100A5, ZBTB1, HINT2, THBS1, PIK3R6, OTOF, PPP1R3B, RIGI, EGR1, AMZ1, PEX39, EFNB2, SUCNR1, IFNGR1, GFPT2, SERPINB7, CGN, VSNL1, NDRG1, STK26, FAM184B, LRFN5, RP1L1, TAP1, UNC5C, RALGDS, PCGF5, FCER2, OSMR, GRAMD2B, PDE5A, PRLR, MPST, SQLE, ZNF232, SPAG8, CES3, TST, BCL11A, S1PR1, SLC4A4, KCNQ1, SELENOP, TMEM160, SHMT1, GPR161, SERPINB2, ZNF280A, OSM, SIGLEC11, SPNS2, IFITM1, BCL3, NDST1, OTX1, VEGFA, SLC25A37, CLU, TMEM86A, MAS1, SHISA3, SH2D3A, TRAF3, KCNJ2, MSRB1, DAZL, ABCA4, SH2D2A, DISP2, LYL1, ANGPTL4, HDDC3, RHOBTB1, BNIP3, NLGN4Y, RNF213, CCDC121, FBXO16, TNFRSF21, MPZL1, ADGRE3, GDPGP1, ZNF462, OAS2, FCAR, RARA, ICAM1, NRG1, THBS2, ALDH3A2, PDGFRL, TET1, MANSC1, RAMP1, NHERF2, EIF2AK2, ZNF608, PLAGL1, GLUL, TNFRSF1B, SMAD1, SLC37A4, STAT5A, ZNF697, EPHB6, BNIP3L, CYP26B1, CRLF1, PTGIR, ADORA2A, SLCO4A1, GBP5, CARNS1, IL12B, PANX2, TNIP2, GIMAP1, SLC26A6, RHBDL1, INKA1, N4BP3, GDNF, DENND5A, JAM2, TMEM88, KYNU, RASGEF1B, CD180, PRRX1, TMEM47, DOCK4, SDC4, SOWAHD, PLAC8, GP1BA, JMJD6, TNIP1, LPCAT1, CLVS1, TMEM53, REL, TDRD7, ZC3H12C, PTGES3L, TNN, PKIG, IPCEF1, SDSL, LINGO1, ARHGEF3, RAB11FIP4, FGL1, DMRT2, PILRA, SRC, SIGIRR, SIAE, TEAD1, TREML1, AREG, ICOSLG, ATP6V1C2, PRCP, PLEKHG1, PIPOX, CXCL13, XK, TAMALIN, INHBA, RRAD, NUAK2, NFE2L2, S100A16, SIT1, RDX, CXCL14, THSD7A, SH3BP5, SLC35E3, EMP2, P2RY12, PRDM2, PDK2, AKT1S1, WTAP, HECW2, PDE4D, RAG1, LDLRAD2, ZNF395, LONRF2, ACCS, SCAMP5, ARMH1, KCNMA1, HAVCR2, CASS4, ODAD3, RASL12, YAP1, CCL21, ETS2, SHROOM2, IRF7, BACE1, CTNNBIP1, TNFRSF12A, CXCL1, GPR75, CCDC88B, NCR1, COL5A2, SNAP25, BBOX1, MACC1, CNPY3, LILRB3, SLIT1, FLT3, SERPINE1, EFR3B, ANXA2R, SLITRK5, BHLHE41, CHIC2, MAP1B, TNFRSF10C, ZNF704, PCDH17, LANCL3, SCN1B, TBX21, CALHM3, CD226, AHR, STAT2, GBP1, GDPD1, GPER1, RIN2, RIN1, P4HA2, FAM186B, PMEPA1, MYZAP, CYP27B1, C1orf21, AP3B2, PSTPIP2, FAHD2B, FMN1, MDK, TMIGD3, NIPAL3, IPMK, SLAMF7, CCDC85A, FRAT1, MXRA7, TIFA, HES4, ADGRD1, PRAM1, EGR3, PTGER3, HIC1, MET, TBC1D10C, FN1, DACT1, DBNDD1, RHPN1, GOLGA8N, IFI30, SEMA4C, SLC1A2, TNFSF15, CSF1, SEMA3C, OPRL1, GPC6, LHX2, CMPK2, DNMT3A, SASH3, LZTS3, NBPF10, AIM2, LOX, PDGFRA, TRAF1, VWA5A, PNPLA1, TWIST1, IRAG2, CCNO, SCRN2, GSAP, EDNRA, COLEC12, SBNO2, MED12L, KCNN2, FAM124A, JCAD, UBE2L6, GPR82, SLC1A7, OASL, RASSF8, CLIC5, SMAD3, RNF141, PTP4A3, MAB21L3, FRMPD2, DOCK9, GPR157, TRIB2, RFTN1, ADAM15, OLR1, MXD1, C1QTNF1, STMN1, BMP8B, MROH6, MCTP1, PBXIP1, KDM7A, NGEF, SLC2A9, TRDN, PIMREG, WT1, FCGBP, CORO6, ITPKB, CREM, TIMP2, FAIM, PTPRE, TNFRSF18, PDE1C, TP53INP2, FDXR, PNPT1, NR1D1, ITGB3, DNAH17, ELOVL7, ARRDC3, REEP3, CIMAP1B, KIF26B, EPSTI1, KIAA0513, P4HA1, VCAM1, ACP6, GPR84, SULF2, EVL, DOK2, ACSL4, UPB1, LDHD, PCDH12, NTN1, SYTL1, ATP2B1, CD1D, LDLR, TNFSF13B, KMO, TPRA1, SLC7A8, NLRP3, RALGPS1, P3H4, IL3RA, PLD4, PLA2G4A, RAB39A, NECAB2, SCARB1, EPOP, ALS2CL, IFITM3, SPRY1, IER5, TRPA1, HLA-F, CRLF2, GABRB2, GPR176, NUDT7, CD300LB, CLCF1, HBEGF, CPNE2, NGFR, MALT1, ITGA11, BCL2A1, MTURN, SEMA4A, CD274, CHST2, TLCD3A, NFIC, ATP8B1, RAP1GAP2, NCF4, IGSF3, LRIG1, LZTS1, COX5B, RORA, SNED1, TNFSF10, CLIC6, SLC2A11, NCAM1, APLF, PPARD, MLLT6, MARCHF2, FPR1, MCOLN2, IL10RA, SPRED1, ROS1, TRIM47, FCHO1, TSLP, ADAMTSL4, ZSWIM5, MTF1, MSR1, C3, CAVIN4, RECK, RASGRP2, MYO10, KLHL4, CAT, SLC25A20, MRC1, QPCT, UXS1, ADAMTS17, ADRA2B, CNTNAP1, GIMAP5, LRRC25, IGSF8, MMP3, TNFAIP6, SCUBE1, PCM1, RNF144B, BMP6, TNIK, TRIM58, DUSP10, NT5C1A, ACE, SAMTOR, ADAP1, USP12, TRAM2, FGD2, SIRPB1, RADIL, BOK, RHOBTB2, ITPR3, FAM162A, ACSL1, PRSS36, STK38L, NRP2, POU2F2, HIP1R, CCN2, ARX, CCL1, NOXA1, DOC2A, SEC24A, LMO4, SUSD3, AICDA, APBB1, CD58, TSPAN1, POPDC2, RBM24, BHLHE40, ARHGEF37, TDRD9, PRKACB, OLFML3, TMEM45A, FOXO1, PAX8, CCND1, N4BP1, CXCL9, C21orf58, LSP1, CCL4, FBLL1, TRIM66, CYP7B1, AMIGO2, IL1RN, PAPSS2, IGFBP4, PTGS2, RAB3IL1, PICK1, NEMP1, ITGA1, CD82, USP28, MLC1, METRNL, ALPK2, TRAIP, SGTB, ZFYVE16, ZNF775, MSC, ST8SIA5, MREG, DNAAF1, NAV2, AOAH, TFAP2C, SLC37A2, CXCL2, TGFB3, NFKB1, CEBPB, RORB, CIDEB, PARP14, TLR4, TLR2, CCDC125, C1orf162, MGLL, CCL8, AFAP1L1, CCRL2, GPR137B, MAP1LC3C, ISG20, TNFRSF9, PUS7, TNFAIP8, NPTX1, CTSC, PTGER2, IRGQ, KCNIP1, IL16, SLC39A10, CSF3, CDC42EP2, EHD1, HIVEP2, C11orf21, MYB, GLIS3, ERO1A, TBX3, SLC16A10, RASSF7, SLC7A2, HGF, BCL6, LYRM9, CCL4L2, CRIM1, CMYA5, RSPO3, SP110, FGD6, MT2A, RAB17, IL32, IFIT5, C5AR1, COMMD3, MAP3K5, CD4, B3GNT8, TMEM154, LRP5, HS3ST3A1, RND3, IL11, ATP1B1, PARM1, MRAP2, BDKRB2, PAWR, P2RY8, SYNE3, PPM1L, NIPAL1, MERTK, ARAP1, ITGAM, FGFRL1, MPPE1, NOCT, CTSV, FLT1, PCED1B, PIGR, RASSF9, CD300A, ABLIM3, SLC2A6, SPEF2, CIROZ, IFI27L1, TTC29, DSE, PDE7B, SAT1, NPFFR2, PFKFB2, ZMIZ1, C1orf198, PODNL1, ICAM5, GSDMA, NLRC4, C3orf80, DHRS9, LYN, ISG15, CLCN4, HGD, LIF, GNG7, IL7R, NAV1, IL36B, IFITM10, NECTIN1, LAMP3, UBTD2, DBN1, NTHL1, EYA3, JUNB, FOSB, PIGA, HEATR9, SGK1, MAFF, SLC24A3, SPATA13, ZNF385B, KLHDC8B, TMEM123, BSPRY, DLL1, SV2A, PLEKHG4, XIRP1, CX3CR1, ESAM, ASAP1, FCGR1A, SEMA6D, NAMPT, BLNK, SLC24A4, MEIS3, DTX4, FAT4, GFI1, CSRNP1, SLC41A2, NRGN, IL1B, PGM1, CPVL, ARFGAP3, NKX3-1, STAC3, CD70, PYROXD2, HES1, ABTB2, MX1, EHF, TMEM255A, LCP2, SMYD3, CREB3L1, MTARC1, NMUR1, IL10, FLRT1, SLC25A10, FYB1, REEP1, LOXL2, CCDC57, NMT2, BIRC3, KCNJ5, PALLD, EDN1, KCNQ3, DCLK3, OBSL1, FCMR, PXDC1, IL18R1, RAI14, ST6GALNAC2, THYN1, PEAR1, LRATD2, NEURL3, UNC5B, STAB1, CD40, GJB2, KCNN3, CCR2, SLC43A2, FES, NFKB2, RASA1, AGPAT4, TNF, SLFN11, CCL5, GSG1, GPR141, DNAI3, RCN3, OSBPL7, MAP3K4, MGAM2, DMXL2, TMSB4X, IFIT2, ERMP1, NTRK3, RGS18, MAP1LC3A, RASSF5, COL22A1, AXL, PMP22, ERG, BMP1, CXCL11, RNF125, SLCO2B1, ARL5B, SLAMF1, ST3GAL4, NUP58, RCAN2, MMP19, PTAFR, LMO2, MAPK10, ITGA6, MT1X, ABCA6, EME1, ATP13A3, NLRX1, PDE8A, RUMY4, HK2, PTPRN2, CHLSN, ELL2, SLC22A5, CLEC4E, DYSF, BLVRB, BEND5, SVIL, MOB3B, HCN4, S100A2, LRRC4, HDHD3, PLK2, RPS6KA4, SPNS3, ECE1, CAV2, SCARF1, MAN1C1, TNFSF9, PHACTR3, OLIG2, INSIG1, SLC22A23, HIVEP1, L1CAM, TTC9, BMPER, CLDN1, PLXNC1, OLIG1, CHODL, TRNP1, DUSP16, ELOA, LOC102723996, TCAF2, ERGIC1, ALDH5A1, ANK3, LRRC15, LAMB1, JUP, GPR35, SLC39A14, MARCKS, IL36RN, GHDC, OAS1, TREML2, DPYS, USP49, CEACAM21, ABCA7, TMC8, HCAR2, SGPP2, LILRA1, DCLRE1A, ATP10A, KIF20A, STAT1, HAS2, IGFBP3, CNKSR3, S100A1, RGS16, EFNB1, PDE4A, GPAT2, HEXIM2, SAMD9L, M1AP, PHF11, NAV3, SEMA3F, NEDD4L, B4GALNT1, OLFML2A, RGS4, CTSF, LYRM4, KMT2E, SLC13A3, SORL1, SPN, TMEM71, DLX4, SLC6A8, SCRN1, MPZL3, PPP2R3B, NFE2L3, CACNA2D3, SULT1A1, GIMAP6, TNFRSF10B, VEGFC, C3orf52, NPDC1, TYMP, LBH, HCK, GAPT, LRRC56, HES6, HILPDA, CACFD1, NOS1AP, ZNF443, NALF2, ETV3, PNPLA7, SLC46A3, HEY2, TFPI2, FAM151B, PLEKHA4, NT5E, CXCL3, TTYH2, CORO2A, NCF1, CCL3, PLAT, PDSS1, PLCB2, ITPR1, TRIM22, PLEKHH2, BAIAP2L1, DDIT4L, ATF5, APOO, PRR5L, MLNR, SLC11A1, FNIP2, PCDH9, TMEM121B, MSANTD3, PEX11G, ANKRD1, SH3D19, SEMA6B, DOK6, NECTIN3, PHLDB1, EBI3, SNX30, NAPRT, SPHK1, COL7A1, KRT15, CDC42BPG, CXCL8, TSPAN5, IL27RA, DNM3, DUSP8, PLAU, STUM, CELSR2, JARID2, PIM2, HCAR3, BTG3, SESN1, PIK3R5, STK32C, TNIP3, VSIG4, ATP6V0D2, HMCN1, TBX15, EPHX4, PLPPR3, RCSD1, CAPN12, TRAPPC5, CFH, SNAI3, GUCY1A1, STING1, TNFAIP3, CFP, VIPR1, B4GALT1, NFATC2, UCN2, FBXO15, HS6ST1, SHISAL1, TNC, PRAG1, SEMA3G, ACACB, PDE3A, GIMAP8, CACHD1, GBP4, SNX24, CD300LF, PDZD4, IL6, PPOX, KLK10, SGMS2, CRISPLD1, SLCO3A1, TJP2, COL4A1, SSPN, C11orf96, ASGR2, PROC, MMD, PLB1, TFAP2A, NXPH3, N4BP2L1, P4HTM, SERPINE2, NAA20, ALDH4A1, BAMBI, CYGB, PLCL1, ZBTB10, CLEC5A, BMP8A, IER3, IL17RE, CFLAR, LDLRAP1, ACSS1, B3GAT2, SERPINA9, TRIM36, C22orf42, C1QA, CRACR2B, EREG, ENTREP1, GPR156, ADM, RGS14, MTUS1, IFI44, PLA2G15, DPEP2, UBE2E2, DENND2B, KLF4, HERC5, GCLM, CEBPA, ANXA5, SERHL2, DUSP2, IFI35, TCAF1, NYNRIN, LRP12, GNB4, TCHH, PDGFD, ICAM3, ZNF654, SAMD9, CHST7, SMAD7, SORT1, TANK, TMEM141, WNT6, GNG11, AGO2, FOSL1, BCL9L, NT5DC2, NTRK1, GRAP, SKIL, CLEC2D, GPR183, GLDN, RBKS, IL4I1, CCL19, LMO1, UNC13A, JADE2, TREM1, MYADM, TACC3, MX2, RCN1, RASL11B, TMC6, ME1, DNAJB4, ITGA7, PTGFRN, BCAT1, NHERF1, NMB, KCNJ15, PTPN22, ASTL, UPP1, TAF4B, LGI2, PLA2G7, ENC1, LILRA2, IL36G, SESN3, RAB3C, TMEM119, ATP6V0E2, ZNF467, P3H2, DPYSL4, LPAR5, ROBO1, ACKR3, DLL4, KDM3A, MOB3C, CEBPD, CCL22, GK, BIN1, ALDOC, EBF1, OAF, FGF18, PEAK1, DCUN1D3, CD244, NCALD, AK4, GEM, ACER2, PDGFB, SNAPC1, ZNF774, RHOQ, RSAD2, ITGB8, LAT, GRIK2, PIM3, IL33, LITAF, MB21D2, ETV5, OR2W3, PANX1, MCUB, PPP4R4, KCNQ4, RAB8B, BAALC, ABTB1, PALD1, EVA1A, PGAM1, TRIP10, P2RX7, INSIG2, C16orf86, SLC2A1, B4GAT1, COL9A3, CRYBB1, NR4A3, BRWD3, HLA-DQA2, DDR1, CXCL6, DCBLD1, AMPD3, GPM6B, CEBPE, TENT5C, SSH1, CRIP1, PLSCR1, PPARG, CD84, DRC10, ZNF552, MAMDC2, ADCY7, VRK2, STRA6, NFKBIA, B4GALT5, ENOX1, LTB4R, RLF, CD44, SPINK1, ACSL5, IDO1, PLA2G2C, TNFAIP2, CD80, FOSL2, SH3TC1, ZNF366, HOMER1, GBP2, IL1A, F3, GALNT12, SCG5, CDKN2C, PTGES, NKAIN1, TRAPPC6A, B3GALNT1, STAT4, CUX2, PLOD2, PLCD1, EPHB2, SPECC1, NAP1L3, EFNA5, PRXL2B, S100A4, IFIT3, GLUD2, PNRC1, HS3ST3B1, PBX4, DLG3, PLK3, RHOF, POPDC3, SNAI1, TRIM69, ID3, WIPF3, CCR7, PPP1R16B, TUBA1A, NFAM1, SNN, ADAMTS15, IRAK2, IL1R2, WWC2, SUSD6, PRKD3, TBC1D10A, SERPINB9, RIPOR2, LTA, TRPM8, PPM1J, FFAR1, NYAP2, LILRA6, SYT12, CHSY3, MAP3K7CL, IFI44L, ADRB2, LCOR, NOD2, CMKLR1, PVR, SLC2A3, PODXL, UBXN10, CPLANE2
Column: 12864_2015_2246_MOESM5_ESM.xlsx-MAB-R-Ensembl_ID

Genes (1648): MXD1, IL18RAP, ZNF697, KCNQ3, PLEK, AFAP1L1, ST18, C5AR1, SCARF1, ADCY9, RCSD1, RECK, PDK1, UPB1, SLC25A37, MGAT4C, XKRX, IL15RA, PTGFRN, EVA1A, PPP2R5B, MYO10, FAIM, ZNF552, PRKACB, NLRP3, PLD4, HCN4, SLITRK5, GSAP, OPRL1, GBP1, EGR1, MGLL, OASL, TBC1D10C, SULF2, ATP2B1, NOC3L, PTX3, HES6, PNPLA7, FOXE1, FGFRL1, ZSWIM5, SV2B, DUSP8, USP12, KDM7A, DLX4, SLC41A2, ACY1, GALNT12, MACC1, LMNTD2, NOL4L, MSANTD3, NANOS1, GIMAP5, NOD2, JUNB, FFAR1, CORO2A, PRDM2, ACACB, TWIST1, AP3B2, CAPN12, ABLIM2, CUX2, HAS2, C3orf80, N4BP3, ARMH1, NTN1, TNFRSF10C, WWC2, RGS14, TP53I11, SLFN11, HIF1A, LIF, PRCP, IFIT3, IL6, THYN1, DENND6B, SLCO4A1, SORL1, RFTN1, PGAM1, PDGFRA, MRPS24, ALS2CL, SEMA3F, PLB1, PEAK3, MXRA7, HAVCR2, COX5B, TSPAN5, BLNK, SYT12, SUCNR1, FBP1, CEBPA, PFKFB4, NAA20, NFKB1, C3orf52, SBNO2, RAB8B, PLA2G4A, NHERF2, PPP2R3B, PDE4B, CCDC85C, TNFAIP6, TNFRSF9, SCRN1, FSD2, SNAI3, STAT1, ATP6V0D2, MYO1G, IL18R1, MAP3K4, TNIP3, TMEM53, FKBP5, NAV3, MCUB, FLRT1, PDE4A, RND3, CFH, DDR1, GHDC, PPM1J, FGD6, ANXA5, ZMIZ1, PIGZ, CD180, STK38L, PTPRK, FN1, RAP2C, SLC22A23, HEY2, NCAM1, COLEC12, ABCA7, LOX, RAB39A, ANKRD1, CLEC5A, LAMP3, BDKRB2, TBX15, SERPINB7, LDHA, TREM1, SLC1A3, SIK3, MLC1, MT1X, CRYBB1, CMKLR1, SNCG, GXYLT2, TSKU, RUBCNL, PTGER2, LYRM4, SPEF2, CIMAP1B, TMEM160, GPER1, TSPAN1, ZNF470, RAI14, HELZ2, ITGB3, SLC39A14, PCDH17, ABTB1, LRFN5, RASSF7, IGDCC4, CCDC57, IL1A, GIMAP4, FLT1, ME1, PRDM1, TRAPPC5, IL36G, TSPAN32, ZNF462, DCLK3, STUM, ATP6V0E2, B4GAT1, UNC5C, SEC24A, ATF5, NECTIN3, ST3GAL2, TDRD9, BICC1, PDK2, YAP1, SLCO2B1, KLF5, OAS3, PTP4A3, INSIG2, FBXO15, RAMP1, EFNA5, SIGLEC11, PMP22, FOSL1, GPR132, FDXR, SEMA4A, PDE4D, SLC2A9, RHBDL1, ZFYVE16, DCBLD1, PLAT, SCARB1, B3GALNT1, ATP2B3, LYN, GSDMA, SPRY1, DDIT4L, FAT4, ERGIC1, GBP5, STAG3, OSBPL7, TLR8, HS3ST3B1, GPR35, ITGA9, KIF26B, CXCL10, OSBPL3, ELL2, OLIG1, BCAR1, OR2W3, MAP3K5, FGF2, ARRDC3, XK, CXCL13, PPOX, RUNX3, IFITM3, TTYH2, TNFAIP2, SLC7A2, KLF4, UNC13A, PDE1C, FFAR2, PDE3A, SEPTIN5, PARP9, GABRB2, C1orf198, PTGER3, RAB3C, SAT1, TNFRSF11A, ICAM1, IFI27, CEACAM19, GNGT2, TMEM154, PODNL1, CREM, S100A1, TRIM36, TRPA1, CACNB4, ATP1B1, BIRC3, GLUL, ITPKB, EEPD1, TRNP1, SEMA6B, NUP58, CYP19A1, RPS6KL1, RNASE1, LRRC56, SVIL, NFATC2, TRDN, CDK5R1, PALD1, RASSF5, IRGQ, ENTREP1, GRK3, ETV3, GEM, POPDC3, COL4A1, NEDD4L, MSRB1, ALOX15, PLAU, RASGRP2, CFP, BMPER, CHST2, SORT1, DNM3, SNAI1, MOB3C, ITPR1, TNFSF15, LGMN, PLK3, ITM2C, PARVB, SRGAP3, CRLF2, GRAP, HERC6, FOSB, TPD52L1, MS4A14, FRMPD2, CLEC4E, CMPK2, MAP2K3, CLU, TNIP2, PPP4R4, NFE2L2, CTNNBIP1, ARAP1, AMIGO2, NAP1L3, GPR137B, PRXL2B, HIC1, P3H4, IER5, TLCD3A, CPM, CHLSN, ANGPTL4, ETS2, FYB1, NT5DC2, SHMT1, TRAIP, RAP1GAP2, BCL3, PVR, CACFD1, SERPINE1, RALGDS, ZNF395, SAMD9L, CD244, TNFRSF12A, CXCL9, NRGN, NOVA2, NT5E, MYADM, SLC24A3, RALGPS1, LDLRAD2, P2RX7, SQLE, DSE, SLC27A3, BLVRB, PEX11G, KCNN3, PFKFB2, PLXNC1, ABCA4, PTPRE, EREG, DBN1, HINT2, C1orf21, PNRC1, TSLP, CD274, ZNF704, SPNS3, NCF4, KDM6B, ALDH4A1, VCAM1, HHEX, SSPN, STK32C, SOCS3, PUS7, NAV2, CACNA1E, CCL8, NHERF1, CAMK2G, NOXA1, ANK3, RASSF9, RNF144B, CCRL2, SSTR2, BMP8A, GPR141, IL12B, MMD, S100A4, PIGR, BHLHE41, CLSTN2, HEMK1, TRAF3, VEGFA, NOCT, RNF19B, EPB41L1, OAS2, FAM184B, HBEGF, DOK6, AGO2, RCN1, UXS1, DNAI3, SLC11A1, PCM1, USP53, CD22, AREG, PAPSS2, CEBPD, LSS, PANX2, RORA, GYS1, PIPOX, LILRA2, TLR2, IGFBP4, STAT4, IL16, SLC22A5, ARX, STX11, GRIK2, ROS1, S100A16, GRAMD2B, NPTX1, PRAM1, SNX9, IRAK1BP1, CHAC1, ARHGAP24, CYGB, NTHL1, RDX, JARID2, GK, CCL3, HCAR2, SNED1, WNT6, ENAH, FOSL2, LRP5, HIVEP2, PPP3CC, PHLDB1, HK2, FNIP2, ECE1, OLFML2B, VWA5A, ADGRD1, DRC10, RHOH, CD44, HUWE1, REEP3, TPRA1, NGFR, CD1D, COL9A3, ACCS, IGSF8, ISYNA1, CA12, SPRED1, PRPF40B, BTG2, NECAB2, RRAD, CLCF1, CENPV, CD4, DRAM1, ASAP1, SERPINB2, ITGA1, CASP6, TNFRSF10B, RARA, CRLF1, FCER2, ST6GALNAC2, GFI1, BNIP3L, LMO1, LBH, TMEM119, SLC13A3, LRRC25, TREM2, GDNF, SIGLEC1, LRATD2, DNAH17, PIK3R5, PLAGL1, HES1, HIPK2, C11orf96, GPC6, PRAG1, ICAM3, UCN2, FUT7, DNMT3A, GLIS3, MREG, KMT2E, CRIP1, DNAJB4, IRAG2, TRIM5, HDDC3, TANK, SLC35E3, NFE2L3, SDS, CTSV, RASA1, FEZ1, TMEM141, ROBO1, TAMALIN, AIM2, TEAD1, SLC37A2, TRPM8, RHOF, BIN1, CCL1, NDRG1, P4HA1, ISLR, KLHDC8B, IL7R, P4HTM, SEMA4C, TLR7, PLAC8, MALT1, NIPAL1, EFNB2, DUSP16, CXCL11, CSF2, THBS1, CHST7, MAMDC2, DOCK9, TFPI2, KYNU, NPFFR2, TET1, C16orf86, STAC3, CXCL5, DLG3, TMEM123, FCHO1, SHROOM3, SYTL3, PLPPR3, REL, CEBPB, CXCL6, PNPLA1, FRMD7, S100A2, COL22A1, SYNGR3, TNN, SPN, KIAA0513, NXPH3, MAS1, SLCO5A1, SLC37A4, HLA-F, MTURN, JUP, HERC5, EYA3, ZNF232, KLHL30, LDHD, SLC16A10, MAB21L3, SLAMF7, BNIP3, PIK3C2B, RLF, PLEKHA4, MET, CX3CR1, VRK2, B4GALT1, BSPRY, C11orf21, WT1, ABTB2, GPR156, RSPO3, SERPINA9, CD52, LOXL2, PLA2G7, ACOD1, COL7A1, IER3, ADRB2, STMN1, SDSL, PIK3AP1, CGN, HEATR9, NPDC1, IL23A, CORO6, TLR4, MAP1LC3C, ARHGAP6, SLC25A10, BCL2A1, CCDC85A, MYOZ1, EPSTI1, OLR1, TWIST2, OAS1, PTPN22, DUSP5, RCN3, LYRM9, FAM186B, GPR84, RAB27B, ZEB2, STAT2, LMO2, CHIC2, CD58, TDO2, PAX5, RPS6KA4, TNFAIP3, SLC2A11, CSF1, ARVCF, B3GAT2, CCDC121, THBS2, PPFIA4, DLL4, BOK, FAHD2B, LZTS1, OSM, DDIT4, RADIL, MEIS3, RASGEF1B, KLK10, ACP6, PYROXD2, MYEOV, MYZAP, ZCCHC2, SLC6A8, NYNRIN, MMP3, CYP26B1, TRAPPC6A, GPRC5A, ZNF774, CENPA, SLC39A10, OGFRL1, ENTHD1, PTPRN2, ACSL5, CD80, RAB17, L1CAM, MT2A, NMUR1, IL27RA, BAIAP2L1, CCL21, PLCB2, HOMER1, KCNQ4, SMYD3, RASL11A, AOAH, TFAP2C, UPP1, INKA1, CSF3, OTX1, N4BP2L1, TMEM45A, MXD3, ABLIM3, TNFRSF18, IL10RA, MTARC1, SMOX, ZNF385B, OPTN, AXL, RIPOR2, CIDEB, RNF141, STAB1, CYLD, HECW2, RHOQ, CDC42EP2, LPXN, IL1RN, MMP8, LRIG1, SYNE3, TUBA1A, CD300A, MLNR, TRIM58, CRIM1, IFIT1, SLAMF6, TTC28, CXCR2, REEP1, NR4A2, IPMK, LY9, IL33, CXCR4, MAPK10, PDSS1, TMEM71, BASP1, NECTIN1, POPDC1, SLC4A4, SERPINB9, GDPGP1, USP49, CHODL, TAGAP, IDO1, TP53INP2, TRIM22, EFNB1, GPR161, SAMTOR, FTH1, ADM, LOXL4, AMPD3, RIPK2, SIT1, C1QTNF1, DACT1, FOXO1, CCL3L3, SMAD7, NR4A3, RASSF8, ABCA6, CELSR2, ST3GAL4, MED12L, SLC26A6, RIN1, PCSK5, SNAPC1, RAB11FIP4, SCIN, GPR146, OLFML3, PLOD2, RMI2, CAT, BMP6, FCGBP, PPARD, SHB, KCNA3, TBX2, KCNIP1, SMAD1, COL5A3, NRROS, MCTP2, MPST, ROR2, EGR3, RNF213, POU2F2, PEAR1, NBPF10, PDGFRL, S100A5, BCAR3, NGEF, BMP8B, PARP12, NUDT7, OLFML2A, MAMLD1, LSP1, ACER2, PARM1, SLFN12L, SESN3, CCL2, LTA, PTPN13, PIK3R6, AKT1S1, EIF2AK2, CCDC9B, CTSC, RGS4, PIM3, GCNT1, METRNL, CACNA2D3, NBPF14, CAV2, STK26, ALDOC, CLVS1, BEND5, TENM4, BTG3, BAMBI, UST, RBM24, PPP1R16B, IFI27L1, PSEN2, EHF, NTM, TNFSF10, GIMAP8, MPZL1, LTB4R, LRRC4, SASH3, IL1RAP, DENND5A, JAM2, CXCL14, HDHD3, POLR3GL, TRIM66, LONRF2, QPCT, SLC43A2, ODAD3, GSTA4, WIPF3, ERO1A, MT1F, PKDCC, ZBTB1, IGFBPL1, KCNIP2, PRRX1, ERG, CEBPE, CEACAM21, EDNRA, C2orf72, MX1, KRT15, ATP6V1C2, S1PR1, ACKR3, FCAR, NES, ARHGEF37, ASAP2, NUP210, G0S2, LITAF, CXCL1, MIEF2, ITGB7, EHD1, CXCL8, CD226, PMEPA1, RORB, SH3TC1, CRISPLD1, HSPA1A, IL36B, TMEM42, ITGA11, SIGIRR, ZNF775, UBXN10, PCDH9, GALNT16, B3GNT8, HILPDA, SLC1A7, MYB, PTGES, ADAMTS17, ETV5, LANCL3, ADAP1, PTGS2, CCL22, SPINK1, OLIG2, TMCC2, CD300LB, KIF20A, S1PR3, POU3F1, NT5C1A, PLEKHG1, NKAIN1, ANXA2R, MDK, FMNL3, SLC7A11, SLC35E2B, ADORA2A, MTUS1, SMTN, ISG20, NMT2, KATNAL2, LILRA1, JMJD6, PEAK1, LDLRAP1, DNAJB5, MYO7A, DTX4, CXCL12, ITGA7, SMAD3, TCAF1, SESN1, IFI44L, NAPRT, MPPE1, MOB3B, GLDN, EPHX4, NEURL3, PGM1, GPM6B, HGD, FCGR1A, P2RY8, SPECC1, HIP1R, ARFGAP3, PHACTR3, SPAG8, AK4, PHACTR1, NLRC4, CDC42BPG, GPR82, AHR, LRP12, MPZL3, APCDD1, KCNJ5, IL1R2, DUSP1, GCNT4, DPEP1, KCNJ2, HGF, ELOA, ABI3, SOD2, SH3TC2, TNFSF13B, DOP1B, IFIT5, SH3PXD2B, PTGES3L, HCAR3, IMPA2, CCL20, ITGAM, SAMD9, OBSL1, C21orf58, IFI30, GNG11, NRCAM, TMEM255A, GNG7, PPM1K, ITGA6, NFIC, P3H2, CLIC6, PPM1L, ARL5B, ZNF280A, MS4A7, ADGRE3, DCUN1D3, LPCAT1, TNC, NIM1K, MANSC1, APBB1, OTUB2, SLIT1, ANKRD35, ATP13A3, RCAN2, RGS16, VDR, MMP19, NR4A1, SLC46A3, SPON2, LCOR, SLC2A1, CCL4L1, ICOSLG, WNT5A, TNIP1, ESAM, SH3D19, NYAP2, DISP2, MTF1, CREB3L1, IGFBP3, TNIK, CAMSAP3, USP18, HS6ST1, TGFBR3, NALF2, TTC29, JCAD, TJP2, COL19A1, MROH6, NUAK2, NFKBIA, GSG1, SERPINF1, MLLT6, FGF18, TNFSF9, MMRN2, PCGF5, LINGO1, ITGB8, IFIH1, DUSP10, SRC, MAFF, TLN2, SLC16A9, NKX3-1, ALPK2, GFPT2, VIPR1, TTC9, IL3RA, RSAD2, TIPE1, PCBP3, TAP1, ERMP1, KLHL4, CPEB4, EBF1, XAF1, HS3ST3A1, EPHX2, EBI3, CD38, ISG15, TRAF3IP2, SELENOP, LYL1, SPATA13, GPR75, LGI2, TYMP, GBP4, PTPN18, SGTB, CROT, EMP2, SCG5, LZTS3, TFAP2A, ENOX1, HEXIM2, TIFA, B4GALT5, ZNF654, FBXO16, FRAT1, B4GALNT1, TMEM86A, PCDHAC2, AMZ1, KALRN, CPLANE2, SNX30, PRKD3, RP1L1, TMEM37, PIGA, ITPR3, XIRP1, FHL1, RHOBTB2, DMXL2, MS4A6A, C1orf162, IQCJ-SCHIP1, PAWR, CCN2, ALDH3A2, SEMA6D, C1QA, CLDN1, ATP10A, PTGIR, ADRA2B, GDPD1, CNPY3, SLC7A8, RELB, CTSF, SUSD6, CAVIN4, GUCY1A1, VSNL1, P2RY12, TCHH, COMMD3, CCND1, ETV3L, MX2, PGM5, PPP1R3B, LPAR5, RASAL3, FPR1, TDRD7, ICA1, PRLR, OTOF, GBP2, MCTP1, SNAI2, PRSS36, IL17RE, BATF, TNFRSF1B, ADCY7, CFLAR, RASL11B, NCF1, HES4, PLEKHH2, NRG1, ADAMDEC1, CAPN3, ZNF792, SCAMP5, BRWD3, SOX5, OAF, NCALD, SERHL2, MIMS1, NOS1AP, TJP1, NEMP1, ASGR2, GLIPR2, TRIM47, IFITM1, DOCK4, ARHGEF3, TMEM121B, SYTL1, CCDC88B, FAM151B, TREML1, DMRT2, TRIP10, LDLR, SCUBE1, BCAT1, RASGRP1, NINJ1, FLT3, SPHK1, PCED1B, ADD3, MIF4GD, FABP5, PICK1, CASS4, GLUD2, SLAMF1, CCR2, ACSS1, LHX2, DENND2B, CDKN2C, SPNS2, GOLGA8N, TLR3, STING1, IFI44, PARP14, CCL4, AGPAT4, SEMA3G, ATP2B4, AQP9, CHRM3, TST, RUMY4, CD70, TACC3, NLGN4Y, CD40, FCMR, EDNRB, MARCKS, NTRK3, ZMYM3, RNF125, TNFRSF21, TRAF1, COL1A1, JADE2, IGSF3, EPHB6, RIN2, SIAE, CSRNP1, NR1D1, GPR183, HCK, RIGI, COQ8A, DOK2, CACHD1, HLA-DQA2, ACOX2, FMN1, MCOLN2, EPHB2, VSIG4, POFUT4, IL11, ICAM5, PHLDA3, KMO, ATP8B1, CYP27B1, GCLM, FAM13A, PLK2, IL1R1, PKIG, CXCL2, GJB2, CCL5, ZNF443, IRAK2, ADAMTS4, CCR7, PDE5A, APOO, VEGFC, LRRC45, MSR1, SGK1, ST8SIA5, CACNA1G, ACSL1, GPR176, CALHM3, ENO3, CXCL3, DUSP4, CCDC125, SIRPB1, F3, GCH1, WTAP, CYRIA, CPNE2, CD48, EPOP, PDE8A, HAPLN3, TRIO, CLEC2D, TGM2, APBB1IP, BACE1, CD83, MERTK, M1AP, IL4I1, PDE7B, IRF4, DLL1, FBLL1, PIMREG, LRRC8C, TREML2, LRRC32, SEMA3C, PLEKHG4, SLC2A3, PBXIP1, IPCEF1, SGPP2, CLIC5, RHOBTB1, NR5A2, KCNN2, ICAM2, PILRA, PXDC1, BCL6, POPDC2, SLC25A20, SUSD3, UBTD2, HIVEP1, PANX1, ADAM15, IFI35, ASTL, CD82, CCNO, DNAAF1, TCAF2, KDM3A, PLSCR1, KCNJ15, BCL11A, TMSB4X, TAF4B, PTPRO, ZNF608, SLC1A2, CARNS1, IL10, GIMAP1, PBX4, COL18A1, LAMB1, IFIT2, ENO2, DCLRE1A, ELOVL7, DHRS9, OSMR, PLA2G2C, PSTPIP2, ALDH5A1, TENT5C, TMC7, TGFB3, GP1BA, ID3, INSIG1, TBC1D10A, PLCD1, TMEM221, EFR3B, DPEP2, DPYS, CD84, TNFAIP8, EPB41L3, SKIL, ENC1, GPR157, SLC45A3, COL5A2, FAM162A, FUCA1, KCNQ1, ZC3H12C, ADAMTSL4, MAP3K7CL, BMP1, NTRK1, PIM2, N4BP1, RALGAPA2, WNT7B, SP110, SNX24, PDK4, DYSF, LY6E, TMC6, PAX8, PROC, GNA15, SV2A, HOMER2, LCP2, TBX21, USP28, ACSL4, SCRN2, SGMS2, PDGFD, SDC4, CAV1, TMEM47, SUMF1, TMC8, PLCL1, FES, MAP1LC3A, SULT1A1, IL36RN, CNTNAP1, ZBTB10, MRC1, NBPF19, GRAMD1A, BBOX1, PNOC, KCNMA1, FAM124A, NIPAL3, NAMPT, ITGA3, SCN1B, AICDA, MGST2, LPL, SH2D2A, FSTL1, SLCO3A1, TRIB2, TMEM88, ADRA1D, DLX3, PPIF, UNC5B, CYP7B1, EGLN3, BATF2, NOTCH3, NCR1, TRIM69, PHF11, PLA2G15, SLC2A6, UBE2E2, EMB, ZNF467, EDN1, P2RY1, STRA6, ADAMTS15, HK3, RBKS, PPARG, TRAM2, CCL19, IFNGR1, GPAT2, NFKBIZ, IRAG1, FGD2, SERPINE2, IRF7, DOC2A, ZNF366, STAT5A, IFITM10, BAALC, IL32, MAML3, CES3, PDGFB, DPYSL4, NWD2, TNF, NRP2, EVL, CNKSR3, UBE2L6, SHISA3, PEX39, GAPT, CRACR2B, C16orf46, GNB4, IRS1, MAN1C1, CMYA5, MAP1B, PDZD4, NAV1, CIROZ, PODXL, PCDH12, NLRX1, STC1, MRAP2, BHLHE40, DBNDD1, LMO4, DTX3L, SLC24A4, PHACTR4, TBX3, LILRA6, SHROOM2, NFKB2, ABCB9, C3, SSH1, NFAM1, SLC8A1, CD300LF, FGL1, RICTOR, ZC3H12A, RASL12, SOWAHD, C22orf42, TIPE3, CPVL, RAG1, SHISAL1, ADORA3, RAB3IL1, MB21D2, LAT, HMCN1, INHBA, DAZL, LILRB3, GIMAP6, MFSD2A, SH2D3A, THSD7A, RGS18, BCL9L, SNN, CHSY3, GPC3, PNPT1, LRRC15, P4HA2, PTAFR, EME1, TIMP2, MSC, CLCN4, PRR5L, MB, NMB, ETV7, ABL2, BIK, ACE, IL1B, ARHGAP31, SNAP25, PPP2R3A, APLF, DUSP2, RHPN1, PALLD, DGKG, SH3BP5, NDST1
Column: 12864_2015_2246_MOESM5_ESM.xlsx-MAB-R-Gene_symbol

Genes (72): RSAD2, SLC8A1, CCL2, FYB1, EVA1A, HELZ2, KCNJ2, DHRS9, IFITM1, IFI27, CCR7, GBP5, TMEM45A, PPM1K, STAT2, CMPK2, OLIG2, TRIM22, IFIH1, HERC6, TNFSF13B, AIM2, IL11, GFI1, IFIT3, SAMD9L, OAS1, SAMD9, IFIT1, DLL1, RNF213, PLEKHA4, ISG20, NOD2, XAF1, CXCL11, TDRD7, IFIT5, IFI44, PARP14, OPTN, EFNB2, USP18, BLNK, HERC5, CXCL10, OASL, GNB4, CXCL13, SIGLEC1, SERPINB7, SGMS2, PARP9, PARP12, EFNA5, HES4, MX1, OLIG1, GIMAP6, RIGI, LGMN, IFI44L, CFH, OAS2, FBP1, TAGAP, TFAP2A, DNM3, IFIT2, FGD2, CCL8, CACNA1E
Column: 12864_2015_2246_MOESM6_ESM.xlsx-Sheet1-Ensembl_ID; 12864_2015_2246_MOESM6_ESM.xlsx-Sheet1-Gene_symbol

Paper: PMC4674915
